Paper: PMC4750364
Source: Rummagene, which extracts columns of genes from supplementary tables. Genes are given as human symbols even where the study used another organism, and not in the table's order.

Column: srep20768-s12.xls-D-stat_for_gene_groups-Unnamed_0
Caption: Supplementary File 11
Genes (61): ACADM, ACADS, ACADVL, AKR1D1, ALDH4A1, ALDH5A1, AMT, ANGPTL3, APOA4, APOA5, ARG1, ASL, ASPA, ASRGL1, BCKDHA, BCKDHB, BCKDK, BDH2, CEL, CIDEA, CPT1A, CPT1B, CYP46A1, DDAH1, DDAH2, DDO, ECH1, ECHS1, FAH, GAD1, GAD2, GCSH, GLA, GLDC, GLUD1, GOT1, GOT2, GSTZ1, HACL1, HADHB, HAO1, HAO2, HGD, HPD, HSD17B11, HSD17B14, HSD17B6, MCCC2, NEU3, PLA2G4B, PLA2G4C, PNPLA3, PPARA, PPARD, PPT1, PRDX6, SMPD3, SMPD4, STS, UGT2B4, YWHAH
